Paper: PMC8099593
Gene lists read by software from the paper's tables and supplementary files (Rummagene). Names were converted to human gene symbols, whatever the organism studied; row order is not kept.

Column: mmc1.docx-4-Ensembl_ID
Genes (378): ACBD7 ACMSD ACOXL ACTN2 ACTR3C ADAM12 ADAMTS9 AGFG2 AGTR1 AHCY AK4 AK5 ALB ALDH1A2 AMBP AMDHD1 AMZ2 ANGPTL4 ANKRD1 ANO4 ANO9 ANXA5 ANXA8 ANXA8L1 APCDD1 APLP2 AQP2 ARHGAP29 ARSJ ASPG ATF3 ATN1 ATP6V0A4 ATP6V1D AXIN2 B3GNT5 B4GALNT3 BAMBI BARX2 BCAT1 BCS1L BLM BLTP3B BRINP3 BTG3 C1GALT1 C6 CA12 CAB39L CARNS1 CASR CAV1 CAV2 CBX2 CCDC150 CCDC190 CCDC30 CCDC61 CCDC77 CCL13 CCL2 CCL26 CCL3L3 CCL4L2 CCNI2 CD109 CD177 CD38 CD59 CD9 CDC20 CDCA3 CDH19 CDR2L CELSR2 CEP126 CEP128 CEP152 CEP72 CFAP65 CFH CHD4 CHMP5 CILP CLASRP CLDN11 CLDND1 CLGN CNGA3 COL22A1 COL9A2 COLGALT2 CP CPA2 CPNE8 CRTC3 CSKMT CTPS1 CXCL2 CYP24A1 CYP4B1 DCBLD2 DCHS2 DDX11 DERL3 DMAP1 DNAH9 DNAI7 DPH2 DRC1 DSE DSEL DUSP6 DYRK3 EBNA1BP2 EDA2R EDAR EGF EGFR ELF5 ENTPD3 ENTREP2 EPYC ERVMER34-1 ESRRG EZH2 FABP3 FABP4 FAM3C FAM81B FBL FGFR3 FHAD1 FOSB FOXJ3 FRAT2 FRMPD3 GAL GALNT8 GDF6 GDPD5 GOLGA6L10 GOLGA6L4 GOLM2 GORASP1 GPBP1L1 GPM6A GPR19 GPR87 GPX3 GPX8 GRIA2 GRIN2B GRM8 H3C13 H4C9 HAS3 HCAR3 HEPHL1 HIVEP2 HP HPDL HUNK IGF1R IGFBP2 IGFN1 IGHMBP2 IGLL5 IL6 ING4 INHA INHBB IRS4 ITFG2 ITGA3 ITGB1 ITIH2 ITLN1 ITM2A JSRP1 KCNB2 KCNQ4 KCNT1 KEL KIF2C KIF5C KL KLHL13 KLHL4 KLK12 KREMEN1 KRT4 KRT7 LAMA1 LCN12 LGR6 LIG1 LMTK1 LPAR1 LPCAT3 LRP2 LRRC45 LRRC7 LTB4R LYPD2 LYPD3 LYVE1 M6PR MAEL MAJIN MAN2A2 MARCHF3 MBOAT1 MEDAG MEI1 MET MGAT5B MGST2 MLF1 MLF2 MMACHC MRPL21 MRPL23 MRPS26 MT1F MUC5B MYBPC1 MYC MYEOV NASP NCAPD2 NDUFC1 NDUFS5 NGRN NKD1 NLRP7 NOP2 NOTUM NOX1 NOXO1 NPHP4 NPHS1 NPTX1 NR1D1 NR4A3 NXF3 OCA2 OSGIN1 OSMR OVOL2 PABPC4 PADI1 PAFAH1B3 PCDH19 PCDHAC1 PCSK1 PEX5 PFAS PHB2 PKP1 PLEKHF2 PLEKHG6 PNLIPRP2 PNPLA8 POLE PPCS PPIE PPIH PRODH PROK2 PTP4A1 PTP4A2 PTPRD PXDNL RAD52 RASD1 RASSF3 RBM20 RDX RELN RESF1 RIMS3 RNF157 RNF220 RORB RP1 S100A1 S100A2 SACK1A SCG3 SCN5A SCOC SEC24D SEC61G SEMA3E SERPINA1 SERPINA5 SETD7 SGMS2 SHB SHF SIX4 SLC16A3 SLC16A7 SLC1A5 SLIT1 SLPI SMARCA4 SNORC SNTB1 SOWAHA SP5 SPAG4 SPOCD1 SPTA1 ST6GALNAC2 STK17A STOX1 SVEP1 TAPBPL TAS2R60 TBX1 TBX20 TCEAL5 TCF3 TCHH TDRD1 TDRD9 TEDC2 TERT TESMIN TKTL1 TM4SF1 TM4SF18 TMBIM6 TMCO1 TMEM150C TMEM165 TMEM263 TMEM45A TMEM64 TNFAIP6 TNFRSF17 TNS4 TP63 TRAP1 TRHDE TRIT1 TSPYL5 TTYH1 TWNK UBE2R2 UNC79 UNC80 USP5 USP6 VGLL3 VSNL1 VWDE WDR17 WFS1 WIPF3 WNT11 XKRX YBX1 ZBTB7B ZCCHC12 ZCRB1 ZFAND2B ZFP69 ZNF384 ZNF443 ZNF629 ZNF654 ZNF691 ZNF710 ZNF774 ZNG1A

Column: mmc1.docx-4-Gene_Symbol
Genes (381): ACBD7 ACMSD ACOXL ACTN2 ACTR3C ADAM12 ADAMTS9 AGFG2 AGTR1 AHCY AK4 AK5 ALB ALDH1A2 AMBP AMDHD1 AMZ2 ANGPTL4 ANKRD1 ANO4 ANO9 ANXA5 ANXA8 ANXA8L1 APCDD1 APLP2 AQP2 ARHGAP29 ARSJ ASPG ATF3 ATN1 ATP6V0A4 ATP6V1D AXIN2 B3GNT5 B4GALNT3 BAMBI BARX2 BCAT1 BCS1L BLM BLTP3B BRINP3 BTG3 C1GALT1 C6 CA12 CAB39L CARNS1 CASR CAV1 CAV2 CBX2 CCDC150 CCDC190 CCDC30 CCDC61 CCDC77 CCL13 CCL2 CCL26 CCL3L3 CCL4L2 CCNI2 CD109 CD177 CD38 CD59 CD9 CDC20 CDCA3 CDH19 CDR2L CELSR2 CEP126 CEP128 CEP152 CEP72 CFAP65 CFH CHD4 CHMP5 CILP CLASRP CLDN11 CLDND1 CLGN CNGA3 COL22A1 COL9A2 COLGALT2 CP CPA2 CPNE8 CRTC3 CSKMT CTPS1 CXCL2 CYP24A1 CYP4B1 DCBLD2 DCHS2 DDX11 DERL3 DMAP1 DNAH9 DNAI7 DPH2 DRC1 DSE DSEL DUSP6 DYRK3 EBNA1BP2 EDA2R EDAR EGF EGFR ELF5 ENTPD3 ENTREP2 EPYC ERVMER34-1 ESRRG EZH2 FABP3 FABP4 FAM3C FAM81B FBL FCGR2C FGFR3 FHAD1 FOSB FOXJ3 FRAT2 FRMPD3 GAL GALNT8 GDF6 GDPD5 GOLGA6L10 GOLGA6L4 GOLM2 GORASP1 GPBP1L1 GPM6A GPR19 GPR87 GPX3 GPX8 GRIA2 GRIN2B GRM8 H3C13 H4C9 HAS3 HCAR3 HEPHL1 HIVEP2 HP HPDL HUNK IGF1R IGFBP2 IGFN1 IGHMBP2 IGLL5 IL6 ING4 INHA INHBB IRS4 ITFG2 ITGA3 ITGB1 ITIH2 ITLN1 ITM2A JSRP1 KCNB2 KCNQ4 KCNT1 KEL KIF2C KIF5C KL KLHL13 KLHL4 KLK12 KREMEN1 KRT4 KRT7 LAMA1 LCN12 LGR6 LIG1 LMTK1 LPAR1 LPCAT3 LRP2 LRRC45 LRRC7 LTB4R LYPD2 LYPD3 LYVE1 M6PR MAEL MAJIN MAN2A2 MARCHF3 MBOAT1 MEDAG MEI1 MET MGAT5B MGST2 MLF1 MLF2 MMACHC MRPL21 MRPS26 MT-ATP8 MT-ND5 MT1F MUC5B MYBPC1 MYC MYEOV NASP NCAPD2 NDUFC1 NDUFS5 NGRN NKD1 NLRP7 NOP2 NOTUM NOX1 NOXO1 NPHP4 NPHS1 NPTX1 NR1D1 NR4A3 NXF3 OCA2 OSGIN1 OSMR OVOL2 PABPC4 PADI1 PAFAH1B3 PCDH19 PCDHAC1 PCSK1 PEX5 PFAS PHB2 PKP1 PLEKHF2 PLEKHG6 PNLIPRP2 PNPLA8 POLE PPCS PPIE PPIH PRODH PROK2 PTP4A1 PTP4A2 PTPRD PXDNL RAD52 RASD1 RASSF3 RBM20 RDX RELN RESF1 RIMS3 RNF157 RNF220 RORB RP1 S100A1 S100A2 SACK1A SCG3 SCN5A SCOC SEC24D SEC61G SEMA3E SERPINA1 SERPINA5 SETD7 SGMS2 SHB SHF SIX4 SLC16A3 SLC16A7 SLC1A5 SLC35E2B SLIT1 SLPI SMARCA4 SNORC SNTB1 SOWAHA SP5 SPAG4 SPOCD1 SPTA1 ST6GALNAC2 STK17A STOX1 SVEP1 TAPBPL TAS2R60 TBX1 TBX20 TCEAL5 TCF3 TCHH TDRD1 TDRD9 TEDC2 TERT TESMIN TKTL1 TM4SF1 TM4SF18 TMBIM6 TMCO1 TMEM150C TMEM165 TMEM263 TMEM45A TMEM64 TNFAIP6 TNFRSF17 TNS4 TP63 TRAP1 TRHDE TRIT1 TSPYL5 TTYH1 TWNK UBE2R2 UNC79 UNC80 USP5 USP6 VGLL3 VSNL1 VWDE WDR17 WFS1 WIPF3 WNT11 XKRX YBX1 ZBTB7B ZCCHC12 ZCRB1 ZFAND2B ZFP69 ZNF384 ZNF443 ZNF629 ZNF654 ZNF691 ZNF710 ZNF774 ZNG1A

Column: mmc1.docx-5-Ensembl_ID
Genes (40): DDX60 IFIH1 IFIT1 IFNAR1 IFNAR2 IFNE IFNGR1 IFNGR2 IFNLR1 IKBKE IRF1 IRF2 IRF2BP1 IRF2BP2 IRF2BPL IRF3 IRF4 IRF5 IRF6 IRF7 IRF8 IRF9 ISG15 JAK1 MAVS MX1 OAS1 RIGI RSAD2 STAT1 STAT2 STAT3 STAT4 STAT5A STAT5B STING1 TBK1 TICAM1 TYK2 ZBP1

Column: mmc1.docx-5-Gene_Symbol
Genes (36): DDX60 IFIT1 IFNAR1 IFNAR2 IFNE IFNGR1 IFNGR2 IFNLR1 IKBKE IRF1 IRF2 IRF2BP1 IRF2BP2 IRF2BPL IRF3 IRF4 IRF5 IRF6 IRF7 IRF8 ISG15 JAK1 MAVS OAS1 RSAD2 STAT1 STAT2 STAT3 STAT4 STAT5A STAT5B STING1 TBK1 TICAM1 TYK2 ZBP1

Column: mmc1.docx-6-Trophoectoderm_embryonic
Genes (19): AXIN2 CD9 DMAP1 ELF5 EZH2 FABP3 IGF1R IGFBP2 INHA MYC NASP NLRP7 OVOL2 POLE SLC1A5 SMARCA4 STOX1 TNFRSF17 WNT11

Column: mmc1.docx-6-Microvessel_density
Genes (8): BLM CD38 EZH2 IGF1R ING4 MYC NPTX1 SLC1A5

Column: mmc1.docx-6-WNT_beta-catenin_signaling
Genes (8): CD38 GAL MYC PEX5 POLE RAD52 RP1 TESMIN

Column: mmc1.docx-6-B_cell_immunoglobulin
Genes (10): ASPG CD177 CD38 CD9 EZH2 GAL MYC SMARCA4 TCF3 TERT

Column: mmc1.docx-6-ESC_reprogramming_cytidine_cytidine_analogs
Genes (18): AHCY BLM CD38 CHD4 CTPS1 DPH2 EZH2 GAL IGF1R LIG1 MYC POLE PPCS PRODH SMARCA4 TCF3 TERT TESMIN
